Paper: PMC5769279
Gene lists read by software from the paper's tables and supplementary files (Rummagene). Names were converted to human gene symbols, whatever the organism studied; row order is not kept.

Column: 12863_2017_Article_591.nxml--Gene_bp
Genes (5): APOBEC1 LAX1 PTPRJ SP1 TNFRSF10A
